Source: Rummagene, which extracts columns of genes from supplementary tables. Genes are given as human symbols even where the study used another organism, and not in the table's order.

Genes (1822): DENND2D, IFIT3, GBP4, FBXO3, FLVCR1, SOS1, ZFP1, ZNF227, STRADB, PPA1, PEX3, MNAT1, RAB30, SYNE2, PAX5, THNSL1, EPSTI1, ENPP5, GIN1, TRIM13, SSB, RANBP6, CCT6A, SLAMF1, CUBN, RPSA2, MTNAP1, TMEM106B, MIF, WWP1, HPRT1, NIBAN3, SLC6A16, ID3, IGIP, ZNF780B, DCAF17, PIGW, FIGNL1, LNX2, STT3B, SLC38A1, ZNF577, LUC7L3, PRPF38B, ZNF630, NFKB1, TMEM209, CEP78, SACS, WDR76, LRBA, STAMBPL1, RSRP1, TMEM237, DIPK1A, EXOC2, RPIA, DCUN1D4, PMS2, SOCS2, LIMA1, FAM111A, KIFAP3, ZNF254, MAP9, SNX25, TRMT11, ZNG1A, SCYL3, ARSK, APOL3, ADH5, RABGAP1L, PDE3B, PPAT, PIGB, GPR160, AKT3, ZNF30, ZNF550, IARS1, RGS9, RPGRIP1L, TRIM37, NOC3L, NUDCD2, GBP5, LYRM7, ZFP90, CDIN1, NDUFA12, TXLNG, ZNF234, MX1, CROT, TSPAN5, ZNF365, NOL11, CTDSPL2, HSF2, RWDD2B, PATJ, RPL7A, MGP, CCDC191, SAMD12, CD3G, ARMC1, ZFP28, PLEKHA5, CMTR1, KBTBD3, SPATA6L, TYW2, SLC4A10, TBC1D15, BACH2, IFIT1, PTGDR, ZNF383, RRM1, XPO1, CCNI2, PRDM2, DTD2, LRRC7, ALDH18A1, TUBD1, PLGLB2, ZNF585A, MARS2, NUGGC, ARL4C, AGK, CARMIL1, OR2M3, TAS2R9, RPS14, SPAG1, NAA40, PDS5A, SIRT1, APIP, WDR33, THAP12, TMEM50B, ZNF510, SEC22C, SFT2D1, ZNF480, KRCC1, TLK1, EPHA4, AFF3, TIMM9, PSMA3, SBDS, CRYZ, CD79B, EML4, ZNF257, SAMD9L, CCDC15, TOX, ABCA5, NECTIN3, SIDT1, ZNF347, ZNF485, RSAD2, ZNF614, IFT80, ZNG1E, RPL32, NGLY1, DYRK2, TTC39C, PRIM1, SLC16A4, RBL2, MS4A2, TDRKH, B3GLCT, HERC4, COCH, DDX24, XCL1, TENM1, DSEL, NIT2, OMA1, SAMD9, TCL1A, CEP97, DPY19L4, PRKCH, RIC3, ARHGAP42, FANCD2, TMEM161B, CHEK1, DYNLT2B, MTA3, MYEF2, DNAAF2, CMSS1, PALM2AKAP2, PIN4, RBSN, NUCLEOLIN, CENPC, GRPEL2, SPICE1, LIPT1, ZKSCAN7, RETREG1, CD96, LEPROTL1, PGM2L1, SLC25A15, MRE11, USP44, MTRFR, ERAP2, TMEM14A, GPR18, SP140, RPL39, PTER, FBXO21, TRANK1, RAB29, TRMT112, HSPD1, KCTD7, GTF3A, ZBED6, ZNF568, CD79A, ZSCAN26, SF3B1, RPEL1, FRMPD3, ZNF45, ABHD18, CATSPERE, GPR183, OXNAD1, TUT4, GTF2H5, MCOLN2, CNN3, PLEKHG1, YPEL1, XRN1, TLCD4, OR51A7, LRRN3, FAS, RPS3, DENR, GRAMD1C, ARGLU1, C5orf34, CLIC5, HSPE1-MOB4, MTRES1, NUP107, BTD, ZNF441, ZNF600, UAP1, MTBP, ZNF718, RAP1B, KLRD1, RAN, ZNF208, TCEAL4, PSMD10, BDH2, AP3M2, RPL39L, ZNF101, MYL12A, UST, HNRNPR, WDCP, SMN2, OSGEP, MZT2B, FHIT, MAN2A1, PPFIBP1, VPS37A, QTMAN, EBAG9, SGO1, ZNF626, DPH5, HLA-DOB, SCAI, MINDY2, GABPB2, ATP8A1, TIAL1, HINT1, ZNF765, NR1D1, PRXL2C, DUSP2, FZD3, TMEM87A, OR8I2, SLC35B3, NAE1, CST7, SLC4A7, ZC3H8, SCOC, MBIP, ZIK1, PRKCQ, GTF2IRD2B, ZBED2, ZNF816, NEMP1, HOOK1, TEX9, ATG2B, RPS10, GTSF1L, G2E3, MB21D2, SLC39A10, H4C13, OSBPL10, NDUFA5, CBY1, ODF2L, ELAC1, ZC4H2, TAF1A, MS4A1, ZNF879, PRPSAP1, CBX5, TUG1, BEX4, TAS2R10, PSIP1, BCL11A, RASA2, ANKRD31, COX18, TC2N, GRAMD2B, MORF4L1, HNRNPA3, CENATAC, UTS2, UBE2G1, ZFP30, PGAP1, ADAM20, LRIG2, OR4K1, ABRAXAS1, COQ6, SMCHD1, PTGES3L-AARSD1, CRBN, TCP11L2, ETFRF1, MAP3K4, MDN1, HERC1, ZNF860, RPL30, WDR64, TBC1D32, SLAMF6, IFITM1, ZPBP2, RHOBTB3, POLR1E, RAD21, FAM227B, RALGPS2, FAM169A, VBP1, ZDBF2, ZNF486, IL18R1, ELOVL5, RLN2, STX17, ZNF681, THOC3, VPREB3, PSMC6, CHL1, ZNF827, AGAP1, OR2T10, PRSS23, RPL10A, WDR89, USPL1, LMBRD2, RIC8B, PHLPP2, PPP3CC, KLRB1, ZNF639, ANKEF1, RPL22, SRP54, GPR155, ORC2, KPNA4, ERMP1, RCN2, ZNF724, GTSF1, YTHDC1, BRD10, GTF2I, SERINC5, FGF9, MEX3C, VRK1, FBXO22, IL3RA, CISD1, GTF2H1, ZNF850, SMAD4, CTAGE9, RPS6KA5, SLC3A1, FLACC1, MAN1A2, USP34, GPR174, FKBP11, CDK6, MSANTD2, BICD1, SLC35E2B, ZNF571, PET117, CA6, AFG3L2, TASOR2, RPAP2, CTAGE15, FCRLA, DNTTIP2, FCRL3, OCIAD1, ZBTB35, SNRK, SAMD3, DYNC2I1, ABCA6, POFUT4, HARS1, IRAK1BP1, NPAT, KLHDC1, DENND10, DENND11, UNC50, RORA, RRAGB, HERC5, SNRNP25, IRF1, TDP2, USP16, WDHD1, GCC2, NUP160, IBTK, HS3ST3B1, GABRA6, PARP8, CD22, MPHOSPH9, TTC27, ZC3HAV1, ELOVL6, DNAJC24, RASGEF1A, PSMB9, WASHC3, STAP1, LRRC69, ZNF506, ZC3H6, TXK, SUPT3H, DPP4, FADS2, CFAP298, C1GALT1, DCAF4, ACP6, MCM8, TMEM116, ZNF100, MRPS30, KLHL27, SNRPD1, ANKRD46, CFAP44, APBA2, NELL2, ORMDL3, LPAR6, CATSPERB, URI1, RAB3IP, PUS7L, ZNF292, ATP11B, ZZZ3, GCLM, PRH1, NSUN6, ZDHHC13, TNFAIP8, MC1R, STK39, LANCL1, SMIM8, SLC25A26, NDUFAF7, STYX, ZNF66, DDHD2, HSPA8, ENTHD1, FBXO33, GPRASP1, H4C15, OPTN, ZNF26, TBCC, MGAT4A, KLRG1, PIGK, RPS3A, ALG9, CD160, FAM111B, PDP2, ATM, ZNF761, KLHDC2, RYK, CYB5B, GZMK, CLDND1, ZNF75D, MPHOSPH8, KHDRBS2, ZNF611, OSGEPL1, ZNF773, TRIM69, WNT7A, SLAMF7, MCM6, WDR3, HEATR9, BPNT1, RPS27L, MAP2K5, ULK4, PCDH9, NUBPL, ZNF320, ZNF540, ZNF665, TM2D1, RPAP3, TTC33, DDX5, KIF22, NFATC3, CAB39L, KDM3A, USP46, NSG1, DEPDC4, MLH3, NT5E, PPP2R1B, TAS2R31, SLCO4C1, CFAP68, AK5, LATS1, GPM6A, TPH1, ZNF91, BBS9, MRPL17, EPM2AIP1, BIVM, EIF3E, CASP8, OGA, PDCD2, CR2, PTCH2, RPS15A, TIFA, YARS2, TEX10, CRIM1, PKIA, MAD2L1, C10orf88, PUM3, ZFP14, IL6, PARP15, SCML4, USP53, DPY19L2, WDR35, ERGIC2, EPB41, FANCF, AK6, ZCCHC18, VN1R1, ELAPOR1, IFI44L, GDPD1, WRN, CDKN1B, BCKDHB, ZNF311, CD2AP, TIGD7, ZRANB3, DMAC1, SETBP1, POLA1, FCRL1, FAM3C, CAMK2D, RRN3, ANKRD36B, ADAMTS6, CASP8AP2, PIK3R1, CCDC14, H3C11, C12orf57, CTLA4, MT-ND6, SLFN5, ZFP69B, ENOSF1, CHN1, PEG10, FZD6, ARHGAP5, MTX3, LMBRD1, DDX60, DCLRE1A, USP28, STN1, IL18RAP, ZNF10, MSH6, RHOH, ZNF547, CCDC66, ZNF563, ATOSA, HNRNPA2B1, FAABTP, ANKRD44, CNBP, ZNF14, HMOX2, TEX12, KLHL3, MTX2, HEATR1, STRBP, MRPL1, ARL17B, CD40, EXOSC9, TAB2, ANKRD26, ADAM12, ERAP1, UBXN10, ZNF836, RBM28, RPE, IL7R, CUZD1, TMTC3, PWP1, SLC9B1, CUTC, MRPS9, CHIC1, RAB3GAP1, TMEM123, UBQLNL, TTPAL, FOXP1, TOMM20, TMEM254, KLRF1, ZNF559-ZNF177, SMIM7, CNST, MICU3, POPDC2, SUV39H2, PEX1, USP45, PHF10, COLGALT2, HSP90AB1, GCNT4, MRPS31, PEBP1, CDKL2, ASAH2B, CXCR5, HLCS, NGDN, SERPINE2, STARD9, PPP1R2, ZNF527, SP4, MMS22L, STOX1, TPD52, ABCD2, PTRH2, TMEM156, ZNF391, C5orf63, MRPS18C, C1orf21, SLC10A5, ZNF566, AKAP5, ZNF501, CEP95, ACTR6, ZNF546, METTL23, ZNF491, TNFSF8, SP100, CEP70, KRIT1, PUM2, PSMA6, RTKN2, AFG2A, BTN3A3, SKAP1, PARP2, ARAP2, LMLN, HNRNPU, PERP, RNPC3, COX6C, ILKAP, VPS13A, FBXO8, REEP3, FANCC, ZNF607, COG4, GZMA, MAP3K7CL, SLC12A2, IKZF3, DORIP1, USP24, PZP, CCDC180, MRPS27, NAP1L4, TNKS2, ZNF426, SENP5, SLC9B2, KCNA3, ARID5B, INPP4B, HELB, PI4K2B, PUS7, INTS13, MSI2, MRPL30, ARL2BP, ZNF248, KBTBD4, NSA2, ABI2, RFC1, PTCH1, TMEM126A, NUDT12, HPF1, AIM2, TMEM117, ACTR3C, PSMB4, NAPEPLD, CLC, PPIL3, PDK1, RNF138, AEBP2, CYLD, NEO1, KLHDC4, CCL28, ACADSB, RNF125, BLZF1, ALMS1, LPAR3, ZFP62, PSMD7, MRNIP, IL23R, RBFA, ZNF107, MTR, NCOA7, CD24, ANKRD36, RPL23A, SLAIN1, DERL2, PIGL, PAAF1, MICU2, DDHD1, ZNF140, KLRC4-KLRK1, ZNF573, PTGES3, DIMT1, LSM6, NPY5R, CD200R1, LRRC37A, RWDD2A, ZNF345, PER3, TAGAP, CFAP97, LINS1, ACKR3, CD226, ZNF439, OFD1, KLHL32, SFMBT2, TRMT13, TMEM67, FAN1, TAS2R19, GBP2, DKC1, ZNF470, CYB561, TMEM45B, SETD4, ZNF680, CDR2, DTHD1, CCNC, PSMB8, TRPC3, RPL21, ZNF587B, BEX2, CFHR1, XPO4, RASGRP3, TIGIT, OTUD4, GLMN, TNIP3, ZNF33B, ZNF721, ZNF416, ANP32D, ZBTB1, THEMIS, ZNF266, VKORC1L1, ASH1L, CEACAM21, ISM1, RWDD4, KCNA2, WDR54, ZFP82, GNPNAT1, RNF139, C6orf62, GK5, CEP192, STAT1, KLHL14, HNRNPA1L2, ZNF528, PLEKHA2, HEMK2, XCL2, DPY19L1, ZNF708, TBC1D31, GMCL1, RFXAP, CDC42SE2, PIK3IP1, GYPA, ZNF239, LNPEP, MRPL50, DRC2, CFH, HDAC1, EEF1AKMT3, TMA16, CHD7, ZMYM1, TAS2R20, CNR2, TTC14, TMED6, AP5M1, MRPL33, SNRPD2, ITM2B, PDGFD, CD69, ZNF17, TVP23B, SGCB, ZNF875, SFMBT1, ZNF337, NFYB, DGKE, CHI3L2, ALG6, CPLANE1, ZFP37, CEPT1, GPAM, EFCAB7, CEP126, CYP2U1, CEP112, GLS, ZNF512, YME1L1, TRAT1, GEMIN2, NKTR, BTLA, MYO9A, ITGB1, ZNF808, SMIM19, AMY2A, CD2, PLPP6, CCNL1, DENND4C, RUBCNL, RLIM, ISCU, AMDHD1, SLC5A3, ZNF845, PBX4, TFDP2, MOSMO, CTCFL, OR5B21, B2M, DDX10, EBLN2, FUT8, TMEM263, FAAH2, TSPAN2, STYK1, CIB1, NUP205, ZNF586, CCM2, ZNF737, IFT57, CASK, TCTN2, BANK1, CDK17, TAS2R14, ENPP3, PSME2, PTGER2, ZNF502, TOB1, PYHIN1, ADD3, KIF20B, ARL6, DNAJB7, SFXN1, OR2T11, SPEF2, DZIP3, FAM162A, OTUD7B, ZNF256, ZNF658, CD19, C9orf78, NUP133, BBOF1, ANKRA2, ZCCHC17, CSE1L, LBH, ENTPD4, ANKRD12, PPIAL4F, ZNF605, SEPHS1, TRERF1, NCBP2, SERF1B, SRSF3, A2M, NUP153, RBAK, EXOSC2, PHF20, PTPN22, CERS3, LAX1, COL19A1, TCTN1, JAKMIP2, FAM177B, ZNF608, TUBE1, TLR10, SNRPB2, STRN, EPB41L4A, ETS1, KHDC4, TEX30, SUMO4, PRKACB, BCL2, MGA, TSPAN6, NOP56, PDE4B, LCLAT1, DUT, PPWD1, TTLL1, ADAM23, H2AC15, AGBL2, CD58, HACE1, GON7, PHF5A, OVGP1, TRMO, TRDMT1, ZNF138, THEM4, ZNF226, TANGO6, ALG14, GPA33, ACAD11, FASLG, RIOX2, IL7, TDP1, ST8SIA6, TOPORS, CHAC2, PRKRA, GCFC2, C17orf75, H4C16, EIF2D, ZNF197, CUTA, SLC38A11, STXBP4, ICOS, ZNF790, LMO7, FBXO4, RPL37, SEC61A2, CENPH, TSHZ2, RPS20, P2RY10, METTL24, MRPL47, ZNF610, NAA16, MIPEP, C8orf44-SGK3, BRD9, ATF7IP2, TMEM243, BAIAP3, ANKRD18A, CD200, SLF1, CD59, IFT46, USP1, EBF1, SLFN13, TGFBR1, PLGRKT, KLRC3, TRAF5, GPR180, ZNF813, BRIP1, NUB1, ARHGAP15, ZNF430, TMEM181, PRPSAP2, MAGI3, CCNG1, ZNF431, ZNF814, TRAM1, FAM13B, PIGY, TTC3, HNRNPM, UBE2NL, ZNF525, GPR171, SCAPER, OR2AK2, HIBCH, C12orf42, IL2RA, HRH4, RBM11, ZNF280B, METTL6, MICA, METTL18, CENPL, FAM24B, ABCB4, OR52N4, ZNF189, EIF4A2, EOMES, CEP290, GIMAP2, ERBIN, CTPS1, SLC30A4, NOP58, ZNF322, PARN, RADX, GABARAPL1, TARBP1, ZNF90, SVIP, AKR1C2, H1-1, ERVK3-1, LXN, CASD1, IMMP1L, TMX2, ADARB1, RPLP0, PLEKHG7, FBXL3, OR2T29, H4C12, ZNF594, ZNF726, APOBEC3G, UGT2B10, ATP1B1, DCAF8L2, TSPYL1, GPR75-ASB3, UHRF2, ZNF184, GPR15, PRPF39, POLD3, NCR1, EXOSC3, SH2D1A, ESD, B3GALT2, NUCB2, GOLGA8B, RSU1, COG3, HMGB1, ZNF493, BBS2, ZNF253, FKBP3, TAF9B, GOLGA8A, DOCK9, GNPTAB, CD80, ZNF782, PARG, AASS, MID2, RMP64, KIZ, JMY, UQCRB, INTS6L, GLO1, PDE7A, SRSF7, GTF2H2C_2, TIGD1, COX11, STAT4, POLG2, RPL37A, PNN, RFESD, FCRL2, SLC9A3, CDCA7L, ZBTB20, TAS2R46, ZBTB33, NMRK1, NAP1L2, NIPAL3, GPR65, MAPDA, ZNF420, SYTL3, SV2A, VEZT, IFT38, IMPDH2, NUCKS1, SETDB2, PTPRM, MCUB, RESF1, KIAA1586, CAPRIN2, BDP1, KIAA0586, HENMT1, PSMG4, ZNF175, ZMAT1, CNOT9, SMIM12, HELLS, PLEKHA1, CLYBL, CD8B, ANAPC1, TMEM131L, ZNF461, PRKN, RTTN, SC5D, DUSP11, SLC20A1, GOLPH3L, TBC1D10C, LSM8, PPIAL4G, HDGFL3, RNASEH2B, ARHGEF9, STIM2, CXCR6, NUP43, MTMR1, ZNF28, CHCHD7, ZNF451, GIMAP7, DGKH, PARP14, TCEANC, DCAF16, MED31, OCIAD2, ABCA10, NT5DC1, XIAP, NETO1, RSRC2, NUP88, CCDC138, DNAAF10, NCALD, PCF11, NEMP2, PCNX2, CNKSR2, GSPT1, RPL15, RPL7, PAWR, KAT6B, CEP120, ASNS, SMYD2, UGT8, UFSP2, AIDA, POLH, CD247, CGRRF1, ZNF507, DDX6, NARS2, DDX55, CCDC7, PLCL1, DTNB, HOMER1, KBTBD2, MISO1, TOP6BL, BUB3, PBDC1, FBXO5, SNRPN, LRRC63, MAGOHB, ACP5, STK17A, NR1D2, GPBP1, UPF3B, TFB1M, RPL9, ACVR1C, ZNF763, VAMP4, SPTSSB, SLFN12L, EMB, NOXRED1, MALT1, MIGA1, RPS12, RAMAC, SLC7A6, TLR3, IL5RA, ZNG1B, ZNF404, TP63, RRP1B, CCL4, ACYP1, CD72, CDC7, GTPBP10, AKAP11, KIF5C, ZBTB24, RPS18, TAF1D, MYB, PARP12, LY9, CXorf65, ZNF682, CYTH1, ECI2, SEL1L3, ANKRD18B, INTS12, CRHR1, TRIP11, INSIG2, ZNF181, ZNF841, PIK3R4, SIMC1, RGS1, RAB2A, C1QTNF3, SYNE1, ZNF776, ZNF93, GBP1, SAXO6, C21orf91, HLF, ZMYM5, PTTG2, ZNF570, BET1, HSD17B7, OR4F29, YES1, EPB41L5, KCNQ5, ANKRD28, EML5, TAS2R50, TMEM244, TRIM68, N4BP2L2, ZNF749, TAS2R5, OASL, ATP5MG, AKTIP, FYN, RSPRY1, ZCCHC7, HNRNPA1, ITGB3BP, SWT1, MLLT3, SKP1, TAS2R13, TMSB15B, ZNF558, GOLT1B, SARAF, SYCP2, CLPX, TRPC1, MSANTD4, PPP4R4, BLTP1, CRY1, TTC39B, ITK, ELAPOR2, PAM, NOL9, SYNRG, MAT2B, IFNG, ACSL6, ANKRD36C, HIVEP2, ZNF766, CMPK1, SRSF5, ERH, ZNF223, RFTN1, HNRNPLL, BTN3A1, TAFA1, YAE1, KLRC2, GKAP1, GALM, SGCE, PARD6B, ZNF678, ZNF141, TBC1D19, ZNF260, GBP3, RASGRF2, CEP44, MYO1D, TNIK, ELP2, TRNT1, HERC6, LRRC37B, ITGA6, RSL24D1, CCDC91, DUSP16, ASTE1, ALG8, GNG7, MTO1, ADAM22, ZNF565, ZNF567, BLK, KRTAP19-8, BIRC2, PHF11, GPR19, IL6ST, SLC2A1, MGAT5, ZNF443, NDC1, KATNA1, ZNF714, OARD1, RIMKLB, TAF4B, COMMD3-BMI1, PPM1K, MRPL35, CCDC146, OR56B1, ABCB1, ADNP, POLR2F, TCTN3, TTC12, ABCE1, RAB39B, C19orf18, SLC38A9, CASP6, BCL2L15, MCF2L2, SLC35F2, ZNF599, CBLB, PIH1D1, FBXO48, MFSD8, KNTC1, TSPYL2, JAKMIP1, ZNF43, ZNF343, TARS3, LRRC37A2, GSPT2, PPIL1, ZNF786, FNDC9, ZNF273, SATB1, CLEC17A, MYBL1, HSF5, ANAPC4, ALDH5A1, ZNF880, CD28, ZNF780A, TCAF1, REXO2, ZNF98, BMPR1A, KIAA1143, KIFBP, RPP38, RBM39, SH2D1B, GEMIN8, TMEM64, E2F5, HUS1B, MIS12, CFAP70, AS3MT, POLR1F, PSME4, ANK3, ATIC, PCID2, LDHB, CCSER2, H1-2, THAP2, N4BP2, ZNF585B, BACE2, RAPGEF6, ZNF829, ARID4B, METTL2B, SDR42E1, DENND5B, NTAQ1, ZFYVE9, MCCC2, CD8A, BRIX1, ZNF75A, C18orf54, AHI1, ARRDC3, ZNF649, HELQ, RAD17, MSMO1, RAD1, KIAA1328, TRMT10B, PLPP5, KLHL24, METTL4, KIF3A, USP12, ZNF354B, TDRD3, ZBTB26, CHIC2, BLNK, COQ3, CCR4, TADA2A, CLEC2D, MCOLN3, SLC14A1, OXCT1, PINX1, NUP35, IGSF9B, SESN3, TTN, ZNF675, RPL11, CEP41, SLC4A4, FAM185A, ADGRA3, OR2T5, CFAP36, ZNF275, CNOT6L, MSH2, ZBTB25, BFSP1, POU5F1B, CDC16, GSDMB, FBXO32, DHFR, C18orf32, SRRD, PTPRK, GPM6B, HEG1, API5, ZMYND11, ESCO1, LRIF1, PNISR, CCDC25, CCR6, MCM7, HSPA1L, FUS, PRPS1, KIF21A, RPS17, SMC3, HLTF, EFHC2, IPCEF1, RIMBP3C, IFIT2, QDPR, ZNF419, GOLGA4, RBL1, ZNF583, PAIP2B, UBE3D, LMAN1, PLAG1, ZNF84, MS4A3, P2RX5, MYO6, SNAPC3, SYTL2, NDUFAF4, ADPRM, TSGA10, PPP2R2B, AGL, FSAF1, UBR5, SP140L, ESYT2, CETN3, GPHRB, OR1J2, RIGI, BIRC3, SOCS5, FCRL6, SFXN2, BPHL, TMEM218, CARNMT1, NMT2, NCAM1, TUBGCP5, ZNF160, TEFM, RAB3GAP2, LIN9, TGFBR3, HHLA2, CCDC141, SENP7, NPM1, ZNF483, ZEB1, HECTD2, KPNA5, CDC14A, FCRL5, RPL31, GLCCI1, CRTAM, ASF1A, BBX, MT1X, ZNF382, NDFIP2, SLC9A7, ADHFE1, TAS2R4, ORC3, GPR63, NEK1, KCTD9, PCMTD2, COBLL1, ZNF429, TIMD4, CENPK, FARS2, RPS25, ZNF597, CDKN2AIP, ARL6IP6, ZNF154, RRH, ELOVL4, ZNF548, KLF12, CARF, DEFA4, RPLP2, B4GALT6, TMEM203, TMEM267, WDR59, TIMM23B, SELENOI, MACC1, ALG10, TRAF3IP3, TSEN2, ZFAND6, PSMG2, SPTBN1, STEAP1B, HYKK, CPA3, KLHL9, TCEAL6, ZNF468, CDK5RAP2, TGDS, ZNF729, HNRNPH3, ZNF83, SPDL1
Column: 12920_2021_890_MOESM8_ESM.xlsx-Sheet1-Gene_symbol_1
Caption: cluster in infarcted and non-infarcted mice. Results demonstrated that 103 genes were upregulated, and 27**8**  Additional file 8: Table S6. DEGs of AMI vs. Con

Genes (22): RPL12, C1QTNF9B, HDC, EIF1AY, CD99, SELENOH, METTL17, TRIM66, PECR, SLC44A5, KDM5D, DDX3Y, ZFY, MRPS5, GID8, NUFIP1, USP9Y, RPS4Y1, NLGN4Y, CCR3, PTP4A3, MRPS33
Column: 12920_2021_890_MOESM8_ESM.xlsx-Sheet1-Gene_symbol_2
Caption: cluster in infarcted and non-infarcted mice. Results demonstrated that 103 genes were upregulated, and 27**8**  Additional file 8: Table S6. DEGs of AMI vs. Con

Genes (373): SIRT2, MRTFA, NCOR2, NFIC, GAB2, SIK2, CDK16, ZNF385A, ITGB2, MAFG, PNKD, HLX, TMEM214, SPINT1, MIDN, IL17RA, PCNX3, BEST1, PLD3, RASSF4, SLC67A1, FLOT2, MPZ, RGS14, TCIRG1, CCDC124, TRIOBP, PLOD3, SBNO2, SHKBP1, LILRA1, CLPB, ANKS1A, LTBR, CPNE2, NFKBIB, IFFO1, CHP1, PPP1R18, YIPF3, TMEM175, PLXNA2, BCORL1, CITED4, CNOT3, TOM1, PISD, MAPRE3, MFSD12, ADAP1, RNF24, HDAC4, NKIRAS2, HMG20B, PLEKHM1, CD68, EPAS1, DAGLB, CITED2, CTBP2, G6PD, CLPTM1, MAF1, SPECC1, SNX33, CLIC1, CD93, SLC25A44, ARRDC1, MBD6, STRN4, STK32B, VDR, ARHGAP27, STXBP2, RFX1, EHBP1L1, NOL3, RAB3D, ACTMAP, TTYH2, PLA2G15, ZFHX3, VPS37C, IQSEC2, REEP4, TMEM150B, MMP14, ULK1, FLII, PRMT2IP, ORAI3, ACRBP, DOK3, COLGALT1, ATG2A, ZBTB7A, DLG4, FHIP2B, DPYSL2, TNRC18, PNPLA1, ARF3, TNFRSF1A, PLBD2, RAB40C, MKNK2, WDR81, C2CD2L, LOXL3, CDC42EP2, ATP6V0C, CTSD, SGSH, EFHD2, DGKZ, CREB3L2, SFXN5, MCEMP1, RHBDF2, GALNS, IDUA, PLCB3, PDLIM7, CYP1B1, DVL3, CAPN15, CIDEB, ACVRL1, PKM, KCNG2, MARVELD1, MYO1F, LILRB2, TBC1D2, EPN1, TOR2A, SIGLEC16, ZNF362, NDST1, CARM1, GYS1, ATF7, ALOX5, RAB1B, BCL6, KCTD21, PTPN18, ITPK1, MYO7A, ZMIZ1, ALDH4A1, FOXP4, SYMPK, AP1B1, RUSC2, GPSM3, ADAM15, CYB5R3, RASGRP4, ARHGEF40, THEMIS2, CFP, OPRL1, KXD1, SH3TC1, NACC1, WAS, FERD3L, RCN3, BSG, TRAF7, TYK2, TMEM39B, PPRC1, SSH3, LRRK1, ERF, URM1, GMPPA, ZFP92, SLC49A3, NIBAN2, TEPSIN, FOSL2, LDLRAD3, UBL7, XKR8, SIGLEC9, SLC43A2, FAM234A, HRH2, PRICKLE3, MIDEAS, PPP1R12C, KCNK6, CLCN7, OGDH, SLC27A1, AQP9, TLN1, RELT, E2F4, CMIP, TICAM1, GM2A, STAB1, MAP3K6, SLC36A1, SLC30A1, LRP1, TTC7A, ZMYND15, UBALD1, CRTC1, SPRED2, ZBTB45, VPS18, PAQR4, COPE, DES, YWHAG, CRTC2, C5AR1, LRRC25, GNA11, CCDC71L, PLXND1, BRAT1, MAP1S, IL18BP, TPP1, SLX1A, HAAO, NFAM1, SH3BP1, PRR14, GRINA, PLD2, BICRA, CLUH, MCOLN1, GRAMD4, APEX2, ATP13A2, GET3, LILRA6, MEF2D, GAS7, TBC1D30, FRAT2, LIMK1, TMPPE, PMF1-BGLAP, ERGIC1, STK40, TMEM63B, ADRM1, CALHM2, KCTD12, LRRC41, PHC2, USB1, TRPM2, ZYX, TMEM127, SNAPC2, EFNB1, S100A11, TNFAIP2, RNF26, PILRA, KIAA0513, ZNF467, GSK3A, ST14, RTL8B, CTIF, ELF4, HIPK2, IQSEC1, SLC16A3, ZNF746, SPATA2, GGT1, FKBP8, GGA1, TEP1, ITGAM, HK3, MOSPD3, RUNX1, CSF3R, SMARCD3, ZC3H3, SH3BP2, PIGS, MAFB, SORCS2, NOTCH1, RBM47, PIK3R6, RIN1, SRF, PPP1R11, SF3B4, NRM, AKT2, WDTC1, MIER2, SIRPB2, ALDH3B1, CCDC69, ARHGDIA, KLHL18, ZNF598, SNX21, PREX1, MMP19, INPPL1, CEBPD, WASF2, TTLL4, ARAF, SUFU, QSOX1, PIK3R5, SPNS1, RIN3, CEP295NL, ABI3, SH2B2, NCF4, DEF8, RPS6KA4, CD74, FURIN, VSIR, TNFSF13, MTF1, IRF2BPL, TTYH3, SLC66A1, FHOD1, PIP5K1C, SLC19A1, CUX1, CEBPB, BCKDK, CAPN1, UAP1L1, AGTRAP, CHERP, LATS2, LAMB2, LILRA2, FCER1G, GSN, ABCD1, FZD2, PLCB2, ZNF516, LAMTOR1, NEUROD4, FZD1, SAMD4B, SLC11A1, MAP3K11, FGR, LPAR2, CDA, MAST2, PNPLA6
Column: 12920_2021_890_MOESM6_ESM.xlsx-Sheet1-turquoise_module
Caption: coefficient = − 0.545, p < 0.05 and midnightblue modules (correlation coefficient = − 0.51**6**)  Additional file 6: Table S4. Genes of significant modules

Genes (412): CNOT9, SCAI, OSGEPL1, TUBGCP5, CARF, MTA3, RRM1, NAE1, CLYBL, WWP1, GPAM, ZNF107, RTTN, NKTR, SLC25A26, NEK1, TMEM106B, PSIP1, NARS2, ERAP1, ZNF234, CATSPERE, MALT1, ZZZ3, RIOX2, RPL21, ASF1A, ZNF483, ZNF138, ZNF766, AKT3, ACADSB, ZNF611, TGDS, MTR, RRN3, SYNE2, ZNF708, MPHOSPH9, GBP3, PEX1, MAGOHB, FAM3C, TMEM161B, TAF1D, STRBP, AKTIP, KLHL3, SFXN2, PDE7A, KLHDC2, ALG9, SP4, GPHRB, INPP4B, ANKRD44, RYK, OXNAD1, ZNF845, TUBD1, MTO1, SLFN5, TPH1, ZNF33B, ASNS, ITGA6, ZNF383, LRIG2, OPTN, ZNF571, TMEM50B, RPL37, CDC42SE2, CFAP36, GLS, SLF1, SLC9B2, SDR42E1, ZBTB24, SPICE1, TRAF5, MAP3K4, UBE3D, ABCA5, NUP107, SACS, TIGD7, TMEM156, FBXO21, SELENOI, CNOT6L, DDX60, HERC6, TTC27, ANKRD12, AP5M1, DENND11, KCNA3, LAX1, TRMT11, DCAF17, ZNF486, SYNRG, AGL, CCSER2, RAPGEF6, CFAP97, ZBED6, PUS7L, HOOK1, IARS1, ZNF607, NOC3L, NMT2, G2E3, NEO1, C17orf75, CCDC180, USP45, CROT, XRN1, CEP120, TRAT1, ANKRD36B, MAD2L1, MYEF2, ZNF253, ZEB1, ITK, P2RY10, ENTPD4, ATM, XPO4, KDM3A, ZFP82, TGFBR1, HERC4, RBM11, MAN1A2, CASP8AP2, GABPB2, CHD7, CDK17, ZCCHC7, ORC3, ZNF763, SETDB2, CFAP68, HLTF, DDX6, URI1, TRDMT1, KAT6B, ABCD2, PATJ, NGLY1, GCC2, ZDHHC13, GALM, RMP64, ARID4B, PRPSAP2, DZIP3, WDR33, ANKRD36C, ESYT2, HNRNPR, DDHD2, HELQ, KIAA1328, FARS2, ZNF583, ATF7IP2, GCNT4, ANK3, ZNF880, ZNF90, DIPK1A, TPD52, MDN1, N4BP2, ODF2L, ZMYND11, GTPBP10, LNX2, USPL1, YAE1, FUT8, MYO9A, LANCL1, ZNF658, MCUB, TRANK1, ZNF451, NPAT, PHF10, UHRF2, SF3B1, GPR75-ASB3, NOP58, PPIAL4G, MOSMO, PHLPP2, MGAT5, ZNF573, TNFAIP8, PPP2R1B, SLC10A5, TASOR2, CCDC191, GPR171, IFT80, ARAP2, ALMS1, TXK, NEMP1, PARP15, NUP133, CLDND1, HNRNPA1L2, CYTH1, CDCA7L, NUP88, FANCF, TTC39C, CAPRIN2, RADX, THEM4, PEX3, TRMT13, ZNF320, ATOSA, BUB3, AIDA, PCNX2, MFSD8, HACE1, ADPRM, MLLT3, OFD1, MID2, USP46, ZNF43, SLAMF1, ZNF681, ZNF507, FBXO3, LRBA, KLHL27, TUT4, CD96, MRNIP, ACTR3C, LMO7, BRIX1, MGAT4A, STXBP4, NEMP2, NSUN6, BIRC3, MIPEP, STN1, IGIP, PGM2L1, ZC3HAV1, NUP160, STAMBPL1, ZNF546, WDR76, TMEM116, PDS5A, ERMP1, TARBP1, DDHD1, SLFN12L, ICOS, NT5DC1, TARS3, CASD1, PRKACB, TTC39B, ZNF780B, OMA1, RFC1, HNRNPA1, CDR2, IFT38, USP16, PPIAL4F, CDC14A, CDK5RAP2, TMEM263, RCN2, NOL11, ZNF528, UFSP2, THEMIS, ZNF292, TBC1D32, ALG6, ZNF273, ZNF426, PPP3CC, TTC14, HEATR1, TFB1M, MTX3, ADD3, WDR89, ZNF510, NAA16, SP140, RBL1, CNST, FANCD2, ARHGAP5, CUZD1, ZNF721, ZNF345, NIPAL3, SNRPN, RHOH, CLEC2D, ZNF84, SLC9B1, ECI2, STX17, RPAP3, CUBN, PUM2, LUC7L3, KIAA1586, ORC2, ABRAXAS1, NDC1, ANKRD36, TRPC1, BLTP1, BTLA, WRN, DOCK9, ACVR1C, TMEM267, MNAT1, USP34, TDP1, OXCT1, SRP54, KLHDC1, NAP1L4, AEBP2, ATIC, ZNF75A, C5orf63, FAM162A, AGBL2, EXOC2, GOLGA4, DCUN1D4, TCP11L2, KPNA5, ALDH18A1, RRH, STYX, CCDC91, GTF2IRD2B, PTER, DORIP1, CASK, TC2N, WDR35, AGK, RPAP2, KNTC1, LYRM7, EML4, KLF12, PLEKHA1, LNPEP, ZNF382, BMPR1A, SPTBN1, MTBP, SFXN1, VRK1, SLC39A10, TMEM243, FBXL3, RNASEH2B, MSH2, PPWD1, ZNF737, C21orf91, HNRNPLL, ACAD11, TUBE1, ULK4, THOC3, ZNF141, CYLD, DPP4, PRIM1, CRBN, TTC3, TMEM67, COG3, GTF2I, TMTC3, SLC4A7, PRPF39, ZBTB25, GSPT2
Column: 12920_2021_890_MOESM6_ESM.xlsx-Sheet1-blue_module
Caption: coefficient = − 0.545, p < 0.05 and midnightblue modules (correlation coefficient = − 0.51**6**)  Additional file 6: Table S4. Genes of significant modules

Paper: PMC7871627
